Paper: PMC12271301
Source: Rummagene, which extracts columns of genes from supplementary tables. Genes are given as human symbols even where the study used another organism, and not in the table's order.

Column: 43032_2025_Article_1854.nxml-Table_1-Target_genes
Genes (11): BCL9, CDCA4, CSF1, FOXO1, GHSR, LATS1, MAP3K5, PIK3R2, SMAD4, SMAD5, TLR4
